Paper: PMC11335223
Source: Rummagene, which extracts columns of genes from supplementary tables. Genes are given as human symbols even where the study used another organism, and not in the table's order.

Column: 18_2024_Article_5313.nxml-Table_3-Gene
Genes (8): ADGRF1, ADGRF5, ATF4, ATF6, B2M, CYP2E1, DDIT3, EIF2AK3
